Paper: PMC6095878
Source: Rummagene, which extracts columns of genes from supplementary tables. Genes are given as human symbols even where the study used another organism, and not in the table's order.

Column: 41598_2018_Article_29779.nxml--Gene
Caption: reverse transcriptase, RNAsin RNAse inhibitor and oligo (dT) kit (Promega, USA) and stored at −**2**  Primers used in RT-qPCR assaysGAPDHRIRE1αPERKATF6sXBP1CHOPTXNIPNLRP3IL-1β
Genes (6): ATF6, DDIT3, EIF2AK3, GAPDH, NLRP3, TXNIP
